Paper: PMC12346811
Gene lists read by software from the paper's tables and supplementary files (Rummagene). Names were converted to human gene symbols, whatever the organism studied; row order is not kept.

Column: ijms-26-07126.nxml-Table_2-Gene_Symbol
Genes (20): IFIT1 TP53BP1 EXOC3L1 DUSP6 IFIT3 ZNRF1 ARHGEF9 OAS1 CSTPP1 ISG15 BACH2 CMPK2 CIMAP1B PCSK6 CXCL1 MYOZ3 SS18L1 OASL IFIT2 PITPNM2
